Paper: PMC11277210
Source: Rummagene, which extracts columns of genes from supplementary tables. Genes are given as human symbols even where the study used another organism, and not in the table's order.

Column: ijms-25-07753.nxml-Table_4-Target_Gene
Genes (16): ABCA7, ADAM10, BACE1, BIN1, CDK5, CREB1, FAAH, GSK3B, HRH3, MAOA, MAOB, MAPT, MGLL, PPARG, PTGS2, SSTR4
